Paper: PMC420487
Source: Rummagene, which extracts columns of genes from supplementary tables. Genes are given as human symbols even where the study used another organism, and not in the table's order.

Column: 1476-4598-3-16.nxml--Gene
Caption: resistance (Table 1). The frequency of hypermethylation at different phases was: P, 16.7%; M1, **3**  Promoter hypermethylation in various phases of treatment in NSGCTAPCBRCA12HIC12MGMTRARBRASSF1A
Genes (6): APC, BRCA1, HIC1, MGMT, RARB, RASSF1
